Gene lists read by software from the paper's tables and supplementary files (Rummagene). Names were converted to human gene symbols, whatever the organism studied; row order is not kept.

Genes (16): HEATR5A, TRMT1L, KHDC4, TBC1D23, BBS10, NFKBIA, TMEM68, KIFBP, NOC3L, TTC33, TAF1A, INTS2, GEMIN5, RBM4B, HEATR5B, CSRNP1
Column: 12920_2015_161_MOESM8_ESM.xlsx-Sheet1-Unnamed_1

Genes (6): CNDP2, STK38, RASAL3, CYRIA, CTSF, PARP1
Column: 12920_2015_161_MOESM5_ESM.xlsx-IFM15-Symbol

Genes (32): NOL11, TMPO, WEE1, SELENOI, MTPAP, PDHA1, TCOF1, ILF3, ASPM, SNX5, UBE2I, KIF20B, TRIM33, TRIM13, FASTKD4, ITPRIP, IFI16, NADK, TAGLN2, AURKA, LARS2, CCT2, KIF14, FUCA1, UBE2R2, CPSF3, NXPE3, AHCYL1, AIM2, RUVBL1, EXOSC4, YWHAZ
Column: 12920_2015_161_MOESM5_ESM.xlsx-UAMS70-Symbol

Genes (40): ANGEL2, SPAG5, ATP6V0E1, UBE2J1, ARPC5, SLC30A7, SPATS2L, TOP2A, SYF2, DTL, KIF4A, MCM2, ESPL1, MCM3, SEC62, RAB2A, CYRIA, SLC17A5, AK2, TUBB, ARL8B, FANCF, POLQ, TARBP1, EHBP1L1, PPP2R1B, HNRNPK, STAT1, ZWINT, NUF2, PGM2, GGPS1, SFMBT1, PFKL, ZBTB25, NCAPG, DNAJB9, LBR, GET4, MCM6
Column: 12920_2015_161_MOESM5_ESM.xlsx-EMC92-Symbol

Paper: PMC4696100
